Paper: PMC12435841
Gene lists read by software from the paper's tables and supplementary files (Rummagene). Names were converted to human gene symbols, whatever the organism studied; row order is not kept.

Column: jci-135-186119-s229.xlsx-S3H-Unnamed_0
Genes (5): DNMT3B, NANOG, POU5F1, SOX2, TERT
